Paper: PMC7483769
Gene lists read by software from the paper's tables and supplementary files (Rummagene). Names were converted to human gene symbols, whatever the organism studied; row order is not kept.

Column: nihms-1609187.nxml--Trait
Caption: Bonferroni correction level 0.05/59=8.47×10−4 after conditioning on known lipids-associated variants using the discovery samples (**Table 2**)  Genetic region (2-kb sliding window) analysis results of both unconditional analysis and analysis conditional on known common and low-frequency variants.12,316 discovery samples, 17,822 replication samples and 30,138 pooled samples from the TOPMed program were considered in the analysis. Results for the conditionally significant sliding windows (unconditional STAAR-O P<1.88×10−8; conditional STAAR-O P<8.47×10−4) using discovery samples are presented in the table. Chr (chromosome); Start Location (start location of the 2-kb sliding window); End Location (end location of the 2-kb sliding window); #SNV (number of rare variants (MAF < 1%) in the 2-kb sliding window); STAAR-O (STAAR-O P-value); LDL-C (low-density lipoprotein cholesterol); TG (triglycerides); TC (total cholesterol); Variants Adjusted (adjusted variants in conditional analysis). Physical positions of each window are on build hg38#SNV55047497PCSK9NECTIN2TOMM40APOEAPOC1P1116830929APOC3
Genes (6): LIPG, PCSK9, TG, APOB, APOE, NPC1L1

Column: nihms-1609187.nxml--End_Location
Genes (5): NECTIN2, APOC3, PCSK9, TOMM40, APOE

Column: NIHMS1609187-supplement-2.xlsx-Supplementary_Table_5-Unnamed_1
Caption: gene products through multiple mechanisms. We extract a broad set of variant functional annotations (**Supplementary Table 1**)
Genes (9): NPC1L1, QTRT1, APOC3, APOE, APOB, LDLR, SMARCA4, PCSK9, LIPG

Column: NIHMS1609187-supplement-2.xlsx-Supplementary_Table_8-Unnamed_4
Caption: gene products through multiple mechanisms. We extract a broad set of variant functional annotations (**Supplementary Table 1**)
Genes (8): APOE, NECTIN2, SMARCA4, APOC3, TOMM40, KANK2, PCSK9, LDLR
